Gene lists read by software from the paper's tables and supplementary files (Rummagene). Names were converted to human gene symbols, whatever the organism studied; row order is not kept.

Genes (319): PPM1G, SMARCC1, WAS, GTF2F1, BCLAF1, H1-2, CDYL, CWC15, BZW1, SF3B1, DDX5, DHRS7, U2SURP, KRT1, TPM4, NHLRC2, ZNFX1, ALDOB, ACAT2, RIMS1, RPL5, NUDT21, H2AX, BOLA2, H2BC3, RPL22, ARID1A, JMJD1C, XPO5, PSMC1, RPL13, DHX9, CBX3, CD2BP2, TMA7, PCMT1, RALYL, HNRNPK, RPL14, MSN, LAP3, RCC2, ARID3A, SFPQ, PSME3IP1, EP300, SRRM2, ILF3, LCP1, DDX39A, H2AZ1, NEFL, SF3A1, ZNF280C, MNDA, DDX21, RBM17, PPIL4, NOP2, POLDIP3, TPR, IARS2, STMN1, CALR, ENSA, KIF2C, RAN, CBX5, CSRP1, THOC2, UPF1, GFAP, DDX41, H2AZ2, MYH13, RFC1, HMGN3, RPA1, KHSRP, PCNP, MTA2, HMGN2, DDX18, PPP1R2B, CDC5L, RACGAP1, SARNP, HLTF, CNN3, NONO, HMGN1, HEXIM1, CNN2, NUCLEOLIN, HNRNPM, ALYREF, ADAR, COPS4, WBP11, S100A4, PRKDC, VARS1, EIF3D, C19orf53, H2BC9, SUB1, WIZ, PHC3, LRPPRC, S100A11, H1-5, DDX42, SIRT1, H2BC15, EMG1, ALDH1A1, SET, HMGB1, PKM, FABP5, HNRNPU, LSP1, HNRNPD, PRDX1, NUCKS1, RECQL, S100A6, PHF6, PRPF6, PCBP2, TMSB4X, NUP133, TRIM28, CEBPZ, H2BC14, PDLIM1, RBM14, MAGOH, ILF2, TCOF1, H2BC13, HDAC2, SAFB, NCDN, RPS23, DECR1, CBR1, SUMO2, TKT, PARP1, VIM, LDHB, DDX17, GATAD2A, TSSC4, SRP14, EEF1G, BRD4, JPT2, ZC3H18, H2BC21, GIGYF2, LEMD3, HNRNPL, DDX46, MBD2, IFI16, BTF3, HMGN4, PES1, LGALS1, JPT1, PGK1, EIF4H, IRF2BP2, TRIR, PDAP1, ALDOA, HDAC1, IKZF1, CALML5, EEF2, HNRNPC, RANBP2, H2BC12, G6PD, H3-3A, PRCC, NUDT5, CSRP2, FLYWCH2, U2AF2, ADNP, FUBP1, PABPC1, ALB, PAK2, PSMA7, H2BC18, ZYX, TERF2, EIF4G1, PFKM, ACIN1, ZRANB2, H3C1, HNRNPH1, RBM39, ENO1, KRT10, TMPO, DDX3X, CALD1, RPL24, MKI67, EDF1, KHDRBS1, SPR, HDGFL2, ZNF207, NOC3L, CCNA2, H2BC26, H4C1, RPS11, RBM25, RFC4, ARID3B, MAP2K4, CDV3, PTBP1, BZW2, CALM1, PPP1CC, CRABP2, H2AJ, RBMX, GTF2I, CHERP, TOP2B, TP53, RPS27A, SIRT2, RRP1B, SNRPA1, SIRT3, DFFA, SATB1, HNRNPA1, NSUN2, H2BC17, HDAC3, WDR33, FAM50A, H1-3, PPP1CB, EAF1, THRAP3, ARPP19, RBM10, PCBP1, SMARCA5, PRAM1, NOLC1, CACYBP, H2BC5, MDC1, ZMYM3, MAGOHB, PPIA, YLPM1, GAPDH, ARGLU1, THUMPD1, MPHOSPH6, CFDP1, RPL29, H3C15, PABPN1, SH3GL1, HDGF, SSB, HSPE1, EIF4G2, UBE2E1, NPM1, DDX39B, HCFC1, GATAD2B, UBE2M, RB1, RSL1D1, PFKP, FKBP3, PTMA, CCT5, SOD1, HMGA1, SMARCC2, CHD4, HSDL2, ZNF706, EHMT2, EIF3J, IK, MTA1, ECHDC1, SMC3, HNRNPF, MAPRE1, DHX16, NUP50, EEF1A1, XRCC4, AHNAK, ZC3H4, PFN1, SRRM1, MBP
Column: JCMM-28-e70262-s003.xlsx-Sheet1-Lactylation_related_genes_from_previous_research

Paper: PMC11619158
